Paper: PMC9161725 (part 1 of 3)
Gene lists read by software from the paper's tables and supplementary files (Rummagene). Names were converted to human gene symbols, whatever the organism studied; row order is not kept.

Column: Table_2.xlsx-GSE152075-id
Caption: “limma” package for R, 444 and 245 DEGs were obtained, respectively (Figures 2A, B; **Supplementary Table 2**)  Related targets of COVID-19  Click here for additional data file
Genes (406): SLAMF8 MRPL14 WDR5 YY2 CCN1 SIGLEC14 MUC3A ACTR1B NDUFA13 LTF CCDC74B ENKD1 FLT1 FAM174A CFAP144 TOMM7 RPS17 DGCR6 KCNH3 TNFSF13B RPL26 RPS5 WFS1 TMED9 CES1 SLAMF7 SAMD9L RPS10 DRC12 RHOB TSPAN15 SLC25A25 TREML4 ARF5 HOATZ CCR5 KRT17 PKIG APOL3 IFITM3 PPP4C APOA2 IGFBP7 MARCHF1 MICB RPL17-C18orf32 CITED2 SMIM22 SMDT1 RPS10-NUDT3 PIERCE1 RPS7 H1-4 MSR1 KRT19 ARL3 WARS1 PARP9 PRR7 CD151 LRRC10B SLC25A6 GBP5 RPL10A ATP5F1E UQCR11 HACL2 COX5B TM7SF2 PDCD1LG2 ELOB SCGB3A1 NDUFAB1 CMPK2 METRN FAM187A PSMG3 ECI1 SLC7A7 OAS1 IFI6 CLDN4 MS4A6A CCR1 MS4A7 P2RX7 IMPA2 MYC RPL13A AK1 LILRB4 RPL18A MAS1 C19orf53 LMTK1 TMEM205 HERC5 SPEF1 CHCHD2 RPS29 VPS51 SSR4 ISG15 TLR10 PSG2 CD9 CD59 OAZ1 CLDN3 HTN3 GTPBP6 UQCRQ SPMIP6 LRCH4 HAGHL GIMAP7 BORCS7 OPRM1 NHSL2 ATAD3A BATF2 ADIRF C12orf57 SERTAD1 VWA7 MIF CXCL11 GADD45G TUFM CD163 USP18 CLU GBP4 EDF1 CRELD2 NHP2 SF3A2 RABEP2 TCEA2 MAGED2 FAU SPINT2 GABRE MMP9 EVI2A SIVA1 TRIM5 ATP5ME ZFYVE28 C1orf146 GBP1 WNT7A CAPS ELMO3 VMO1 GPX4 CD79A CIMIP2B TST CFAP95 AURKAIP1 TUBB4B SEPTIN4 HAVCR2 APOBR SCGB1A1 RSAD2 RIGI TNFAIP6 TXNDC17 CCDC78 SCRN2 EIF3CL DGKA BEST1 PRDX5 HSPBP1 ADGRE1 RPS14 CLDN7 KRT10 BAD SAMD9 CD84 GPX1 FBXW9 S100A2 TMEM190 CLSTN1 CD68 CLEC12A XAF1 DYNLT2B IFI44 POLR2J RPL35 SELL TRAPPC2L RPLP2 NDUFB7 IFIT3 C11orf97 DEGS2 PCSK5 TLR8 H2AJ PDIA4 PKNOX2 DNPH1 CISD1 GJB3 NDUFV1 FCER1G C3AR1 OLR1 TSPO TIAM2 RUVBL2 ATP5IF1 TMEM9 TAC4 BRD1 RPL34 BLOC1S1 CARD16 LAMB2 KRT15 CIMIP1 BMERB1 IFIT2 LILRB1 NDUFA2 OAS3 CKB SERPING1 CDH6 CIB1 AFAP1L1 CFAP184 PLA2G7 JCHAIN PCSK1N DDX60L FDXR KRT5 RPL36 GADD45GIP1 IFT43 IGFBP2 PBX1 NENF OSR1 S100A6 COMMD8 CIMIP2A FGFR3 ASL SBK1 CMKLR1 S100A13 CXCL10 RPS15 EPSTI1 OASL HERC6 CBX7 ANAPC11 NDUFB10 RPL3 INHBB GUK1 SEC31B GADD45B PRR29 DYNLT4 WFDC6 CD164L2 RPL9 RPS9 RPL18 POSTN PWWP2B MX2 MICA SEMA6D MGAM2 GRIA4 ADAP2 APOL2 UBL5 ANKRD22 GREB1 FAM180B CTSH TFF3 NBL1 DYNLRB2 IFIT1 TRIM22 MB SLC8A1 IFITM1 RPS21 ROMO1 RPS18 TMA7 POR EPB41L3 MS4A2 CATSPERD CCL2 OAS2 COXFA4 C22orf15 RIPK4 DDA1 EEF2 RPS19 ECRG4 COMT PROS1 RGL2 ID1 CYP27A1 RRAD CD300E IGLL5 JUN STUB1 GPR84 HLX GADD45A LMNA ANKRD65 DDX60 MX1 SYNPO2L GIPC1 CD19 CRIP1 CBR1 CD80 GDF15 SDS ACE2 NOB1 IFIT5 SLC1A3 TUBB2A LAMTOR4 SPNS1 NDUFC1 RPS3A UBTD1 H2AC19 CFAP73 DPYSL3 ALDH3A1 BSG ITSN1 SYT2 CCT6B RPS8 KLF4 GRIN3B IFI44L RPLP1 INHBA POLR2I COMMD6 TRIM8 RPL13 CCDC13 FIS1 CEACAM3 UBE2L6 ZMYND10 RPS28 SELENOH FPR3 RPLP0 ITGB4 TSTD1 CCN5 PTPRF PLIN2 CFAP97D1 EPHA2 PTRHD1 STEAP3 CD99 TLR2 ATG101 BRMS1 AGPAT2 MTX1 SIGLEC1 TSPAN7 PTPRN2 EEF1D RPL32 ASAH2B EFNA1 CXCL9 HAUS4 NME1

Column: Table_2.xlsx-GSE157103-gene
Caption: “limma” package for R, 444 and 245 DEGs were obtained, respectively (Figures 2A, B; **Supplementary Table 2**)  Related targets of COVID-19  Click here for additional data file
Genes (219): H2BC17 SPATS2L CTSG IFI27 IFIT1 CAV1 CD38 DEFA3 MYO1B FN1 PCSK9 UCHL1 NEIL3 NUSAP1 CENPI DEFA1B GINS2 DDX60 IFI44L TICRR RGS13 PRRT4 DIAPH3 MELK SKA3 LTF ANKRD45 SCN5A IQGAP3 OASL SMTNL1 ESPL1 RAD51AP1 CDC6 NCAPH VMO1 TXNDC5 SHCBP1 CENPE XAF1 ABCA13 E2F7 DERL3 CENPF NAT8 MCM10 PALM2AKAP2 KIF4A DLGAP5 RPH3A CDC45 MND1 TRIP13 FAM47E COL4A4 SPINK4 DSCC1 MOXD1 NCAPG MATN2 CDK1 SPAG5 OAS3 H1-6 SLC2A5 KIF15 RRM2 FAM47E-STBD1 KIF20A CEACAM6 UTS2 MPO SDC1 ZNF215 BUB1 MZB1 CA12 FOXM1 ANO7 SCD CCNB1 SIGLEC1 DEPDC1B GINS1 KLHL14 CDC25A SUCNR1 H2BC7 CEP55 CXCL13 SLC16A14 TNFRSF17 CENPA PLAAT2 DEFA4 INAVA RFPL4AL1 ITM2C TWIST2 TOP2A S100A7 NEK2 OR6K3 TMEM255A CDCA2 INHBA ANLN DTL USP18 RSAD2 HESX1 EPSTI1 MYBL2 HMMR IGF1 HELLS FBXO16 KIF14 POLE2 MKI67 KCNN3 CCNE2 FBXO39 NDUFC2-KCTD14 TARM1 HASPIN PLK4 FAM111B H2BC15 PBK CIT ARHGAP42 TCN1 KIFC1 TMEM52B MMP8 GTSE1 POU2AF1 CDC25C CCNA2 TEDC2 MIXL1 OAS2 ALDH1L2 CDCA3 RAD54L JCHAIN TTK PCLAF POLQ H4C8 KIF18A LOC389831 TSHR TPX2 PYCR1 EME1 SGO1 NNMT EXO1 DEFA1 OTOF E2F8 KNL1 CDC20 ZWINT RAD51 MS4A3 HJURP SPACA3 TRIM6 STIL GLDC TAAR1 BPI DEFB1 CCNB2 IFIT3 ASPM CADM1 ORC1 BIRC5 FOXC1 DOC2B TYMS ARHGAP11B CDCA5 OR2B2 GBP7 GPRC5D BHLHA15 CKAP2L ESCO2 CEP128 RHCE OAS1 H3C8 IFI44 ERG IGLL5 CHEK1 DEPDC1 CCNA1 KIF2C FAP TNFRSF13B NUF2 KIF11 OLR1 BHLHE41 MED12L BUB1B PARM1 TROAP CMPK2 CEACAM8 CCL25 MAOA BOLA2

Column: Table_2.xlsx-DisGenet-ACE2
Caption: “limma” package for R, 444 and 245 DEGs were obtained, respectively (Figures 2A, B; **Supplementary Table 2**)  Related targets of COVID-19  Click here for additional data file
Genes (1706): DOCK11 AKR1C2 PADI3 CREB1 NDP PDGFB MT-CYB DBNL GGTLC3 HSPB2 LPA FRZB HSPA14 CMAS MMP12 IL38 NOS1 IFIT3 SLC29A1 PLA2G5 OPTC IGFBP7 MX1 IL9 ZGPAT CAPG NOCT DDOST MRAP PAOX CD28 CIT SKIC2 PSMB7 NINL GNLY S1PR1 FURIN HAT1 FOLR2 LOC102724197 HIF1A FOSB ITLN1 NRL COL9A2 NRM TMEM97 MAT2A ANXA5 PTGS2 ZBTB17 SPAG5 OSBP2 KRT18 PACC1 DCC MOG SEPTIN9 HMOX2 HMGN4 SELENOP CALD1 HGF MGMT AGTR1 NSG1 LEP TAB2 MSX2 VIPR1 SETX BDNF CWC15 ACSS2 USP13 SEC14L2 TFAP4 CARD16 ZC3HAV1 SIRT4 NOD2 ASIP CRTAP FNDC5 TNNI3 CALCR PAEP ITGAM EPHB2 SFRP5 TAS2R10 JAK1 FCGR2B TBC1D8 FCGR3A ERCC2 MMEL1 POLA1 MCHR2 SMIM10L2A GOLGB1 PRKN CPB2 MAOA SPANXB1 AKAP13 FLOT2 JAG1 SH2D3C IL2 HSPB1 NISCH CTNNB1 CD34 MTX1 SLURP1 GC NPAT UGT1A1 ADAM17 PSPH MEFV YJU2B SLC33A1 TET2 ABHD6 DNTT KRT10 MARCHF9 KLRD1 SGPL1 PIR RETN REEP5 CDKN3 ZMYND10 DSG3 SNRPE EYA1 PIKFYVE LOC102723407 ERAP1 TERT FANCC IL37 ZBP1 ARSL PRSS1 MUC16 SERTAD2 TJP1 ST14 STON1-GTF2A1L DDX46 MAPK1IP1L PLA2G1B NLRP6 ITGA2B IGF2R RIT1 JTB GZMA FGL2 BMPR2 TAB1 S100A12 AXL ABL2 PDE4A HMOX1 TBXA2R GP5 GGTA1 PHLDA2 MMP9 ECD SFTPD BBS9 SLC27A5 PARP9 HAVCR2 MUC5B CD69 SLC28A2 EMB MOK SIT1 MIA3 TARS1 MED9 RB1 AKR1C1 HM13 PLA2G2D PLIN2 CSF2 DUSP5 MNT XPNPEP1 TNFSF11 TDRD9 ME1 ACSM3 NPC1 IP6K2 LILRB1 MGP DEFA4 XAF1 CD27 PTPN6 IL5 CCL2 EHHADH CYTIP DBH BATF2 INSIG1 RASA1 ISG15 SPP1 SPR COMT SLC6A19 CYP2C18 MCL1 FRMD7 GTF2A1L EDA MYLIP F8 LSAMP SDC1 CCR5 MKI67 CXCL8 IL18 ANXA2 GORAB STAT5B KRT37 CD38 ACHE ATAT1 BGLAP COL4A5 IL33 CD46 APLN ENTPD1 PADI2 TGFB1 STC1 ALLC SERPING1 ADAR PLAU ADGRL4 S100A6 KCNJ2 POMC OSTF1 TCFL5 PRTN3 SRA1 SP1 PLXNA2 FUT1 LCN2 ZNF469 GYPC RTN4 EHMT1 CPQ MPI GPSM3 MARK3 ZNF135 TPCN2 AKR1C4 IRF1 KLRC2 GOLPH3 MARS1 HNRNPK SART3 CFH ABR TMPRSS2 WNT5A MBL2 MUC1 OPRD1 SMOC1 DAPK3 MAN2A1 SEA PRAC1 VEGFA ERVW-1 CUX1 PMCH PPA1 KLK4 HDGFL3 PLP2 NT5C2 TNFSF13B WLS CXCR6 THRSP GADD45B IL10 TOR1A PTPRC SPRN PKD2L1 TNNT1 ADIRF CABIN1 EIF2AK3 RAF1 TLR4 TNFRSF1A VANGL2 EDN3 TXNRD1 TWNK CCK CHRM1 TEX46 TANC2 XCR1 ACP5 SERPINA4 CAST BRCA1 NAPSA F2R CAMP NPY4R2 GTF2H5 DUSP4 P2RY4 MNAT1 F7 IFNA2 VCAM1 PIK3C2A SLC13A1 ABCC8 CDK4 TNFRSF6B SOD3 SLC1A5 TRIM63 TWIST1 ACKR3 VIM ACE NT5E PDCD1 NTAN1 COX8A NUSAP1 SPAG9 OCA2 AHCY LAP3 AP5Z1 CPM MTA2 KNG1 FXN PDF CSNK2A2 HBG2 OXT CPE LIPE DES HDGFL2 COL9A1 TNFRSF25 NR2E3 SCT APBB3 TMPRSS11A GALNS GRK6 KLRC1 GCG IDH1 BDKRB1 UMOD C1QTNF1 RBM45 ANKHD1 GGTLC1 ANGPTL2 RAB18 KCNE1 NR1I2 ARSB JUN PRB1 RRM2 DNAH5 CBLIF ZNF384 HP EIF2AK1 IL1RN FYCO1 TLR8 LDLR PGF IFITM1 SYNPR CD53 TBX21 ST3GAL4 CCHCR1 SELE CGB5 KIT ITK H2AC20 SLA BCAR3 S100A9 PTN WASHC1 CD48 IRF9 PSEN1 MRO KRT20 PRG4 DNER PLG LGALS3 SHC1 NPPB NOS2 HMGB1 SPECC1 LTF C8G OMP CYBB BAMBI CD163 CRIP2 MARCHF2 HMGA2 FCGR1A IL6 C3orf18 BCR BCL2L1 SLC3A2 MTFMT UGCG BLZF1 HSPB3 IFNAR2 CXCL3 ADM TLR9 F11 SAA1 GDF10 ZDHHC2 F2RL3 VHLL STON1 MPV17 MCF2L TRNT1 ARMC9 PADI4 PIK3CA PTGES IL10RA HTRA2 TXN PLAAT4 SF3B1 GLP1R SCPEP1 ZNF415 TNFSF13 ARIH1 CXCR2 TNFRSF13B ADI1 SAR1A CD86 ACR ATR ARPC1B RNPC3 BCL6 S100B VPS51 PSMD2 TOMM70 PRF1 CD4 ALB GZMB CTSK PANK2 GTF2B TAF7L SHBG APC CISH CALML3 RELB CFD REN CYP2D6 IKBKG NBN CBLL2 WAS NPM1 DUSP28 CRISPLD2 MUC5AC PRSS2 SLC26A3 LPO MIB1 PRKAB1 ASPRV1 MPZ IL7 CREM C1QL1 TSHR UTP25 TNFRSF11A MAMLD1 SLC16A10 RPS14 CSNK2A1 SIGLEC8 FLT1 DHPS LXN PRSS57 THBD METTL13 AMPD1 IL4 CXCL10 JUND HUNK UBE3A MAK16 ANG CCR7 LY6E KDM5B IL23A SAT1 DCLK3 EPX AAAS MIEN1 MAVS MMP2 IRF3 PDIK1L STUB1 USO1 PROS1 CUBN STS PSPN AQP4 BMP2 IL3RA PTGDS CGAS ARCN1 OPN4 RTN1 THPO MVP ATN1 RIMS2 ABCC1 UQCC1 ITGB2 TRPV1 ANGPT1 EPB41 AMBP ARNT IL1B ABCC2 MAF CAV1 DDX41 RSAD2 OPN1MW F2 NFKB2 HNF1B HSPA5 IFNG S100A1 OTOR BTLA SLC2A10 PNO1 MT2A CCL18 PPIA ARG1 SH2B1 STT3A FASTK EEF1A2 IRF6 IMPACT CYP11A1 DCD ABCA3 CASP1 COL9A3 TAF4 MBD2 HNRNPC PROC IK CLCN2 FGFBP2 CX3CL1 GCGR PKM TMEM11 LITAF HRC DLX3 NLN PTBP1 IL6R SGCE AR H1-0 SBK1 SGTA PYURF CDSN SLC6A20 IFNL1 LNPK GNE GP6 APOA1 HYLS1 MALT1 ASPSCR1 PLA2G2A RUBCN FAM3B GJA8 FBF1 DPYSL5 PPIG SSTR4 CD47 LAMP3 SLC5A5 SLC25A10 HBA1 CD160 TRIB3 QKI SI PROM1 IKZF2 CHRM3 CGA OAS1 REG1A ADCY2 KRT5 SOD1 FLVCR1 HLA-A RBFOX3 FAM168B CDK7 PNP SLC6A8 TAF5 GATM CCR1 SLC22A12 AHSG IFNGR2 CD300C NRP1 CHUK PRKAA1 AHR CASP3 IL25 CCL4 FASN HRG IFNB1 SOD2 SLC25A20 DPYS NXF1 CXCL12 CXCL2 SCD NPS NT5C1A DLD IL4I1 TP63 CFB USF1 IFNL4 KLKB1 FLT3 CCL16 MRC1 REM1 PRKCB GRN AHI1 CDCA7L CCDC88A SOX9 PITRM1 S100A4 MACC1 PTGS1 CDKN2A CER1 IL17F OPRM1 PTPN11 FLNB HLA-DQA1 PIK3CG GNAS KIR3DL2 MT-CO1 SMARCA1 FDXR TMPRSS11D TIMP1 MC3R SGCA KIR2DL4 RHOH UNG CYP3A4 AP2M1 CADM1 FOXP3 UBXN11 CXCR4 HLA-DRB1 MBTPS1 DDX19A RIPK3 COA7 SLC28A3 ITGA5 PLAT INSRR KCNA3 AMH SCN10A LCT CR2 SPACA9 GEN1 FCGR2A DNMT3B DECR1 BID SLC5A2 OPN1SW PLA2G4A HOXB5 ANPEP MCOLN1 AANAT GUSB TAP1 APEX2 PHB1 RIOX1 WFDC2 DCDC2 NCAPG2 TFDP2 DUOXA1 DEFB4B GSK3B GH1 APELA CANT1 IL31RA SGSH MARCHF3 EPO KCNIP3 BCS1L NFIA SLA2 NELFE CTF1 TLE3 MFGE8 STIM1 ZFYVE9 CPOX BCL10 RNASE2 ANXA1 CASP6 PDE4DIP BMAL1 MAP6 CST7 ITPA HSPB8 NEU1 PCSK1N ELK3 SRR INS TLR5 RBFOX2 CXCL9 NLRP3 EDNRA HMGCR NBL1 GJB6 SOCS3 OMA1 CCL7 MB ZGLP1 RUNX1 EVA1C PLAUR NTRK1 MC4R MCIDAS MAP2K7 NR3C2 TLE2 AKT1S1 CCL28 KRT12 FOXJ1 STAT5A ADSL NTNG1 C3 SLC6A1 P4HB PC CA1 JAK2 AVP IKZF4 BAAT PTGDR TFRC CNTN3 EIF4E2 CSF1R CTSC CCS DDIT3 IL1A FGF1 ADAMTS2 NDUFAB1 WNT11 NBEAL2 NOC2L CDC42 SLC22A4 EDNRB SIGLEC10 DMD MGLL MTR NFKB1 MGA ROS1 HDAC2 SIK1 PSME3 SMARCB1 RRAD ADA DDX53 GPR84 SLC4A2 RAG2 ATP12A TRIM21 AKT1 EBI3 NPEPPS IFNE GLYAT C16orf82 GOT2 RTN2 NFE2L2 HSP90AA1 NDST1 NAMPT SETD2 MAP1A PTEN MCF2L2 SIRT6 FKBP1A PLA2G15 MPO SERPINF2 BMPER RAB1A GAST PITX1 NEFL FGF2 A2ML1 ARSI MSN ISG20 CCL20 HPGDS LYPD8 BRAF GBP1 NAA10 RAB40B CALR KSR1 TMPRSS4 CAT MCAT CFP USP9X AICDA HPN CD83 ANGPTL4 RELA ITGAX CLEC4M PPARGC1A OPN1MW3 FUT3 GIGYF2 ACCS CLTRN DHDDS TCN1 PYCARD SCN8A IP6K1 RCHY1 DYNAP NOTCH2NLC RNMT SH2B2 CHPT1 GCNT2 IL19 MLN TNFRSF17 PSMB5 LCN1 MTUS1 PHB2 SLC14A1 KITLG PPIB IFIH1 IGFBP3 CD5 MPHOSPH6 CA2 ELF3 CYP2B6 GYPA NANOS2 MT-CO2 ARHGAP9 PPARG KCNK3 GSDMD FOLH1 TGM4 TLE1 ELAVL1 CHAT LPAR2 HK1 CNR1 TTR KAT5 PIP RPS6KA1 SLC38A7 ASXL1 CTSL NCKIPSD FOS CDK9 ERN1 ORM1 PTPA PMP22 ATP1A3 COPE GATA3 C5AR1 BPI DBP CLTA PFKFB3 CALCA CFI SRPX2 FCGR3B NBPF3 GPR42 MAS1 IL1R1 RPL4 A1BG G6PD GDF15 NDUFAF3 CEACAM7 IGF1 GPX1 ESR1 RORC TPI1 CYCS AGFG1 ABCB1 PFDN4 MUC7 F3 RPGR KRAS SLC11A1 SQOR MYCBP2 OXTR SOAT1 SNCA GATA5 IL7R SOS1 AOC3 ABL1 PCSK9 PIAS2 PGR IDO1 SCN11A TNNT2 S100A8 PSMG1 SMC2 LDHD PCYT1A LGR4 STAT3 OAS2 CHRNA9 IL2RA PMEL GGT1 SINHCAF RARA BRD4 SRY P2RX7 SIGLEC7 DHX16 PF4 GPNMB CST3 MAGEE1 FUZ ARHGAP4 SERPINH1 KRT23 CCL3 RPS2 SERPINA5 FAIM2 ZNF675 MED12L TFDP1 OPN1MW2 ENO3 TLR2 CPN1 MC1R PDLIM4 ORM2 PROK1 SLC22A6 TYRO3 SECTM1 MME HLA-C SIRT7 AGTR2 CRP NPTXR CD6 STIL DMTN SCN2A MXD1 SLC9C1 FCER2 ADCY10 GNRH1 TCIM GJA1 SET TNFSF10 OSBP CD177 HPD TAAR6 KRT19 KAT8 PLA1A CD40 MIA JUNB NAAA B3GALNT1 RRAS COL4A2 PTPMT1 ATP6V0C PRKAA2 SIRT2 SLC26A8 HSPD1 MCAM SMS ABO NLRP1 PIK3CD TNFRSF21 SH2D3A SOCS1 NTPCR CCL11 TAAR9 ENAH SRRM2 CDS1 GAK CCL8 NLGN1 CD1C KLK8 CCR9 COMP NCAM1 PRSS27 MTG1 LILRB2 TAPBP SDC2 MMP1 SLC11A2 PMP2 TP53INP2 PLEKHM1 MRLN NR4A1 SETBP1 HAND2 SMPD1 CTLA4 ATM HLA-B MARCKSL1 B2M F10 PCLAF PSMD1 SLCO1B1 ITGAV ACADM IL16 MMP19 MET GSR PAH CNTNAP2 AKR1A1 CCL5 NDUFB7 IL5RA C1S ADAM10 ALDH7A1 DDR1 CCR2 PIK3CB CFTR SCAI ITGAL PDXK DNAH8 PLK3 PIEZO1 TYMP GLB1 ZBTB32 TREM2 IMPA1 SFTPC TAT ZMYM2 PTCRA PARP1 SERPINB1 GPT ADRA1A AOX1 MASP1 HYCC1 TYR BMP2K USF2 ITGB3 OSM EBP PTH1R DNASE1L3 CCN2 GABRG2 PKLR RPS21 CD52 EBPL SRI ABRA ROBO3 HGFAC EPHA3 SLC25A3 SERPINE1 IL13 CD19 PRH1 RIOX2 SLTM LAT SDCBP EMP1 F9 IFIT2 LYVE1 CYGB CABP4 NGF GET4 PIPOX NFKBIA CRTAC1 ABCB6 RBM5 CTSB TNFSF14 FAP PALS1 LIX1 APOH MMP3 ANGPT2 SLC34A3 TAAR8 CKB RAB9A CHRNE CDV3 LRBA BTK TLE4 MAPKAPK2 SLC25A1 PTK2B ARHGEF15 GLS VWF SNAP25 TNMD ELANE YWHAQ ICAM1 TAF8 CEACAM1 HLA-E MSR1 MLXIP TNF BRCA2 PSEN2 LOC102724971 TBXAS1 TACR1 MAOB CXCL1 ACOD1 CDH1 ERG CRYGD CCL21 GAD2 PTGDR2 SAGE1 HS1BP3 HLA-DPB1 KCNMA1 SERPINA3 CD274 SRL HSPG2 OASL RHOD GLA NR3C1 DR1 RBMS3 SMOX FASLG TBXT ZUP1 HBM TRIM56 ANTXR2 APEX1 AKR1B1 C5 YARS1 BRAP TMEM72 SERPINA1 MMP8 TCN2 KRT31 BTG3 GALT CIITA DCPS REL GFAP MTOR GTF2F2 MAPK14 CASP8 SULT1E1 CCL4L1 KIR2DS1 AXIN2 RPS20 MS4A1 SMARCAL1 ATF6 ACKR5 PPP1R10 PPRC1 PLA2G6 BZW1 STOML2 SIRT3 ANKHD1-EIF4EBP3 IL18R1 CSF3 PIGF DSP VEGFD LRP1 CYP2C9 PPP1CA APOE IGH SELP FEV XPO1 TCHP RHBDF2 APP CD209 MATK TTF1 HHEX UCN2 SREBF2 DDC RIPK1 PARP14 COL11A2 RIGI HLA-G RAPGEF5 SIRT1 CEL EPCAM PUM3 TPO PRAME SLC26A5 EGF ARPP21 TF IL31 WDTC1 DNASE1 PAFAH1B1 MARCHF8 XK SLCO1A2 CD68 ADRA2B FN1 MUL1 RNASE1 SIM2 XCL1 MED19 PADI6 DYRK3 NR5A1 MT1A IL17A OLFM1 CEP250 SRP9 THOP1 TIGIT CD2 ATF2 GOT1 ALK PPARA GML ADORA2A DAAM1 SLC2A1 IL10RB CXCR3 CYP4F3 SESN1 CRH HSD17B6 CTRL IFI44 TG ZNF687 AAK1 SESN2 HNF4A COL25A1 BRD2 P2RY12 ENPEP CYP2C8 IVD TBL1XR1 CD9 CD40LG SKAP2 ASL VDR BRS3 EIF4EBP1 CPAP REPIN1 RAB11A RPS6KB1 HPSE EZH2 H2AC18 CSF1 FBN1 PDE5A SOX3 PANX1 GLS2 SPRTN DHODH HGS GAN ASZ1 FBL ATP6AP2 CCL27 CTSF TNFAIP3 PLP1 ZNF699 SYK BDKRB2 POLG DIO3 CDH4 MRGPRD NELFCD CD82 TSPAN33 IFIT1 PLEK GFER ERAP2 EPHA2 FAS DEFB4A CKLF TBCA NBPF10 CD74 GCLC HAMP TFPI KDM1A SORD EAF2 TSPO CRX IFITM3 PTH SLC22A8 SERPINC1 PALM DPP4 SFTPA2 ATP4A AGER CMA1 ANKS4B ABCA1 OAS3 PON1 HLA-DRB3 DNMT3A KDR CNDP1 DPEP1 MAX PADI1 CSRP3 FLT4 PNLIP CAD TAS2R38 PAK1 SLC9A7 IL15 HEY2 MYD88 EGR3 POLD1 STAT1 AFM LRP2 BCL2 NR0B1 ATF4 TAC1 SFTPA1 CPB1 CMIP CSPG5 MBTPS2 PMAIP1 BLNK PRCC MED1 PCTP B3GAT1 SLC7A9 IL22 HBB IFI44L RUNX1T1 NECTIN1 NUP35 NPY4R NLRP2 IFNA1 MAPK1 FABP1 MAG SRF TP53 RHO CD8A ADAMTS13 TRPV4 MDM2 ZNF608 KEAP1 MASP2 NR1H2 NKRF SYCP2 KLK3 HTR3A LDB3 COTL1 CXCL5 AGT MAPK8 TOP3B LZTFL1 HLA-DPA1 IGF1R APOBEC3A RRP8 PAGR1 CD2AP ERAS CD14 POC1A PECAM1 ANXA13 IRF7 SLC6A3 IVNS1ABP PRH2 NPC2 IL6ST TLR3 STK26 PRL CD200 HLA-DOA BSG CRYGC KLK15 CXCR1 ADAM8 USP18 CCRL2 CYP2C19 NPPA SIRT5 RUNX2 APOL1 EGFR TFF2 PLAC8 RERE TLR7 EZR PSMD8 PRRT2 EDN1 SDS ADIPOQ TYMS ASGR1 MRGPRF BLOC1S4 SLC25A18 ERBB2 CYP1A2 YWHAE LGALSL BCHE CEACAM5 MGAM MAPK3 LYPD4 NOS3

Column: Table_2.xlsx-KEGG-TMPRSS2
Caption: “limma” package for R, 444 and 245 DEGs were obtained, respectively (Figures 2A, B; **Supplementary Table 2**)  Related targets of COVID-19  Click here for additional data file
Genes (231): PRKCA IKBKE JAK1 HBEGF RPS13 C3AR1 TLR2 RPL36A MBL2 RPL27A TLR7 RPL36A-HNRNPH2 RPL23A RPS28 IRF3 NFKBIB RPL3L EIF2AK2 RIGI EGFR TNFRSF1A IFNAR2 RPL31 RPL8 TRAF3 OAS1 RPL10A RPS15 IFNB1 RPS27L PIK3CA RPL38 C5AR1 RPL15 IRF9 IFNA2 RPL19 C8B RPL29 CFD C4B RPL27 TLR4 CXCL10 MAPK3 RPS18 RPL22 C6 RPL22L1 OAS3 IL6R RPS27A RPL5 MX1 MX2 C5 IFNA1 IFNA5 C1QA RPS17 RPL35 RPS9 RPLP0 UBA52 TRAF6 RPL12 RPL10L IFNA7 IKBKB CYBB C3 IFNA8 NRP1 IL6 RPL30 ACE RPS12 CFB RPL34 RPL10 RPS23 MMP3 RSL24D1 RPL3 CHUK MAVS RPS10-NUDT3 RPS15A RPL17-C18orf32 C2 IFNA16 NFKBIA PLCG1 IL1B RPL9 RPS8 RPL37 AGTR1 RPL26 IRAK4 MAPK1 PIK3R2 C1R STAT3 STAT2 IGH RPS16 RPL28 IFNA14 C8G RPS27 RPL35A IL6ST C4A CCL2 C8A PIK3CB RPS24 RPLP2 RPS25 CSF3 RPS11 RPS10 PIK3R3 RPS7 RPS5 IFNA13 NLRP3 RPS4Y2 IL12B CXCL8 SELP FGA C7 RPS4Y1 RPL17 F13A1 TNF IL2 RPL37A MAPK12 MASP1 SYK ADAM17 JUN CSF2 IFNA21 RPL6 F2 ADAR IL12A IFNAR1 C9 TLR3 RPL21 RPL13A MAPK10 OAS2 IFNA17 MMP1 RPS21 RPS26 STAT1 MAPK13 RPS2 PRKCG TBK1 FCGR2A RPLP1 C1QB STING1 RPS14 RPL39 PLCG2 TAB2 RPL14 RPL32 FGG RPS3 FGB C1QC MASP2 IKBKG RPS6 RPL7A NFKB1 FAU PIK3CD RPL4 RPL36AL RPSA IFNA6 PIK3R1 RPS19 RPS4X CASP1 RPL7 MYD88 C1S PRKCB ISG15 RPL11 RPL23 F13B MAPK14 RPS20 MAP3K7 IRAK1 CGAS IFNA10 FOS IFIH1 VWF RPL41 MAPK9 TYK2 RPS29 RELA MAS1 IFNA4 RPL36 ACE2 RPL24 RPL26L1 MAPK11 RPL13 RPL18A MAPK8 RPL18 TLR8 RPS3A

Column: Table_2.xlsx-PubChem-genesymbol
Caption: “limma” package for R, 444 and 245 DEGs were obtained, respectively (Figures 2A, B; **Supplementary Table 2**)  Related targets of COVID-19  Click here for additional data file
Genes (623): BCL2L1 FBLN5 HDAC1 CD247 MAP1LC3A S1PR3 MAPK1 DAD1 ATG10 ALG11 FYN AP2M1 GRIN1 COMT RPS9 RPS3 GRIN2B MBTPS1 KPNA2 NEDD4 CUL2 CHMP4B RACK1 ENPEP MTOR CEBPE ST3GAL3 OPRM1 CTSZ RPS4X POLR2G TMEM41B RPL23A EIF1 TGFB1 CASP9 CCL2 ERN1 RB1 F2 ULK1 RPL22 FCGR2A CCDC86 CCL3 SMPD1 MME PADI4 MAN2A1 RPL6 RPS8 COPS7A SUMO1 UBQLN4 AOPEP CASP7 S1PR4 TLR9 NEK6 RNF103-CHMP3 SCARB1 ACE TRAF6 VEGFA ELN EXOSC2 TFAM ATG13 S100A7 PHB1 UROD BECN1 FGB PRKCSH RPL19 FCGR3A PPP1R7 CPB2 BDKRB2 EIF2S2 LARP7 RPL14 PARP8 APAF1 RPL36A ST6GALNAC3 RAD50 DLL1 MRPS2 CALCRL CHMP2A MGAT4C PPP1R3F SUGT1 PRDX5 EIF3D RELA GSTM1 CCR5 IL17A HMOX1 DDX10 CASP1 ATP13A3 BCL2L11 NEMF EIF3C BDKRB1 IFNA1 SIRT3 GSR HLA-B RPS16 HLA-DRB4 GALNT1 VHL GFER IFI27 CPB1 IRF9 DCAF7 UBB NEK9 TMPRSS4 PYCARD CD4 EIF2S1 TPCN2 PPP1CB SGTA ST6GALNAC2 APP EXOSC8 RPL24 PARP14 EIF3A ATG16L2 PPP1R2 PPP1R3B EIF3E CYCS SOD1 MAGT1 RPL13 IKBKE STAT1 ZNF318 ATG5 PPP1R1C IL6ST PPIA NKRF CEBPZ PEG10 MAPK14 IFNA13 NAE1 KNG1 WIPI2 RPS14 FCGR2B MMP25 STX17 PALS1 PHB2 EEF1A1 FOS MAPK12 ATG3 PLG MAPK13 HMGB1 IRF7 PPP1R14D STT3A LOXL1 MYD88 RPL36 PARP10 RPL18 RPL23 IKBKG RPS13 FAS IMPDH2 IFNAR2 CTSG NGDN PPP1R10 ABCG2 JUNB GP1BA RPS20 ATF4 ZAP70 MAPK10 NRP1 RPL4 FCGR2C ALB UBC TLR7 MGAT1 TFRC JAK3 CD3E SMAD3 TNF HLA-DRA CFTR TREML4 BAX XBP1 OAS1 RPS6KA3 MAT2B PPP1R1B IGLL1 C1QB MCOLN1 PPP1R3G RPL27 OPRD1 RPL10L RPL8 COPS5 ELOB RPL37 NARS2 F13A1 EIF4H KEAP1 MAS1 SOD2 EIF3H GSK3A MAP3K4 RPL38 DHX58 RPS23 MAT1A RPL31 GANAB CD8A FCGR1A BACH1 CHMP2B TGFBR1 IFIH1 HLA-DRB1 BID AGTR1 TUSC3 TBK1 ANXA1 NUP210 SBNO1 MEPCE SEPSECS RPL30 RALA S1PR5 RPN1 NR0B1 KLRD1 ISG15 BCL2 CAND1 RBX1 SRP19 PPP1R3C SNAP29 ATG12 IL6 ELOC ZNF250 EIF3I VAMP8 RPL35A POLR2E RPL26 EIF4E SIGMAR1 MGAT5 PPP1R13B PPP1R15B RPS29 FECH UROS MAT2A OAS2 PIKFYVE TSR1 EIF3K INS MAPK3 STEAP3 NUP54 AGT PPP1R16B GZMH RPS21 TLR3 HLA-E SIRT5 PPP1R3A ATG16L1 EIF3F AGTR2 NLRP3 RPS18 RPS7 WIPI1 COPS6 DDOST RPL5 MAP2K4 RPS10 BST2 SAR1A ATP5MG RBM41 PPP1R3E B2M EDEM2 IL2RA BBC3 ATP6AP2 MAF RPL11 NFE2L2 RPL35 RPS26 ATF6 EIF3B UMPS LARP4B CHMP7 PARP16 RAB7A GSTA2 RPL21 CTPS1 JUN ST3GAL4 PPP1R3D MAP1LC3B CXCL10 EIF2S3 CRP CHUK FGA RPS5 PA2G4 NR3C2 SLC11A2 PPP1R9A PARP6 MCL1 NEK7 TOMM70 FTL IL17RA PPARG CAT AP2A2 ITGAL MAPK9 PPP1R1A HLA-A ACE2 NUP88 ATG4A CEBPB RPL34 CASP8 RPL12 RPS3A APOA1 RPS24 PPP1R14C ZC3H7A NFKB1 HIF1A FTH1 BAD RPS28 RPLP0 ETF1 MPHOSPH10 VPS41 CD2 HSP90AB1 EXOSC3 IL18 EIF2AK3 RPL3 DDIT3 MOGS EIF2AK1 RPL7A TXN2 MAP3K7 SLC40A1 OAS3 RPS17 CD74 RPL28 CEBPA IL17RC PPP1R12B EIF1AX DNAJC11 SRP54 APOE IL1B RPL17 UBA52 MGAT4B NUP62 CTSD PIK3R4 ST3GAL2 MBTPS2 LY6E RPL18A RPS15A C1QA MIB1 TXN EIF2AK2 TRADD RPS6KA2 SLC6A19 JAK2 TRAF3 PPP1R14A S1PR1 RPL10A CASP3 TXNIP NUP214 ATG7 ST6GAL1 TMPRSS2 HSPA5 PRDX6 GSK3B FABP2 ZNF503 IL2 IKBKB CHMP4A MYCBP2 RPSA PPARA IDE CD3G RPL29 PPP1CA CA12 MAPK11 CBFB RPS27A BSG PPP1R11 ATF2 CCDC124 RPL27A MAP2K7 FASLG RPL9 RPS27 NUP58 NCOR2 RPN2 RIPK1 IL17F CMA1 NLRP1 IRF3 HLA-DRB5 FURIN DDX1 TYK2 PTGS2 CAD PMEPA1 AKT1 KLRC1 CD8B TXNRD2 CGAS EIF3M LCK THBD RB1CC1 MGAT4A COPS8 BCKDK ST6GALNAC4 RPL13A ULK2 POLR2B ZFYVE1 MAVS S100A8 GPX4 RPS11 RHOA JAK1 SPART SRP72 PRDX2 RPL7 CIITA EDNRA TGFBR2 NR3C1 PRG3 NOS2 CHMP4C RPL39 RPS2 ANPEP STAT2 EIF2A PIK3C3 TCF12 RPS15 PARP4 MAN1B1 ERGIC1 IFNB1 IL6R CPA3 RPS25 EXOSC5 REN RPS19 PRDX1 FUT8 TF RPL41 PSTPIP1 MRE11 CANX MGAT2 ATP6AP1 NR1I2 BLVRB CPOX IRF5 DDX5 PPP1CC ABCE1 GTF2F2 RPL37A TICAM1 CEBPD CHMP6 RIGI PPP1R16A ST3GAL1 RPL32 EIF3L UBE2I GTF2B SMAD2 FADD RPS12 CEBPG PPP1R9B BLVRA EDN1 NFKBIA AIFM1 LDLRAD4 RAF1 FOCAD GPX1 PPP1R15A NOL10 RPS6KA1 CTSB PTGS1 PPP1R12A UBA3 VCP RPL15 UVRAG FLVCR1 SLC15A3 MAPK8 F13B TUBB VPS39 LYAR PARP9 IFNAR1 CYB5R3 CTSL BAG6 ZYG11B C1QC FGG MAP2K6 CXCL8 RPS6 PPP1R14B PRDX3 COPS2 PPP1R8 CYP11B2 TNFRSF1A PTK2B ZCRB1 AATF CDA PPP1R12C LBP NCOA4 NOS3
